Paper: PMC7757672
Gene lists read by software from the paper's tables and supplementary files (Rummagene). Names were converted to human gene symbols, whatever the organism studied; row order is not kept.

Column: mmc1.xlsx-TFs-Table_S1_SRM_run_parameters_used_to_measure_erythroid_TFs
Caption: Gillespie et al. by SRM. We provide peptide and SRM run parameter details in **Tables S1**  Table S1. SRM run parameters used to measure erythroid TFs, related to steps 1, 2, 3, and 8 of the step-by-step method
Genes (66): BACH1 BCL11A CEBPB CHD1 CTBP2 CTCF DNMT1 E2F4 E2F8 EGR1 ELF1 ERG ETF1 ETV6 FLI1 FOXO3 GATA1 GATA2 GATAD2A GATAD2B GFI1B HCFC1 HDAC1 HDAC2 HDAC3 HLTF HMGB3 IKZF1 JUN JUND KLF13 KLF3 LDB1 MAFF MAFG MED1 MNDA MTA1 NELFE NFE2 NRF1 OGT PARP1 POLR2A RAD21 RFX5 RUNX1 RXRB SAP130 SCML2 SIN3A SMARCB1 SMC3 SOX6 SSRP1 STAT1 STAT2 STAT3 SUZ12 TRIM33 TTF2 UBTF USF1 WDHD1 WDR5 ZBTB7A

Column: mmc3.xlsx-Unquantifiable-Table_S3_List_of_unquantifiable_peptides_and_corresponding_SRM_run_parameters_attempted
Caption: SRM. We provide peptide and SRM run parameter details in Tables S1, S2, and **S3**  Table S3. Unquantifiable peptides and their corresponding SRM run parameters, related to step 1 of the step-by-step method
Genes (37): ASH2L BCL11A CDK9 CEBPA CHD2 E2F2 EHMT2 EZH2 FOXO4 HES6 HHEX HIF1A HOXA10 HSF1 IRF6 KAT2B KAT5 KAT6A KDM5A KDM6B KLF2 KMT2E MAFK MEIS1 MYB NCOA4 NFKB1 NFKB2 NOTCH1 OGA PBX1 PPARA RXRA SMAD9 TP53 USF2 ZFPM1
